Paper: PMC12858349
Gene lists read by software from the paper's tables and supplementary files (Rummagene). Names were converted to human gene symbols, whatever the organism studied; row order is not kept.

Column: mmc1.pdf-10-Unnamed_0
Genes (10): KCNMA1, KCNMB1, KCNMB2, KCNMB3, KCNMB4, LINGO1, LRRC26, LRRC38, LRRC52, LRRC55

Column: mmc1.pdf-11-Unnamed_1
Genes (9): KCNMB1, KCNMB2, KCNMB3, KCNMB4, LINGO1, LRRC26, LRRC38, LRRC52, LRRC55

Column: mmc1.pdf-14-gene
Genes (16): ABCF1, KCNA3, KCNH1, KCNH2, KCNK5, KCNK9, KCNMA1, KCNN3, KCNN4, NRDE2, ORAI1, ORAI3, POLR2A, PUM1, SF3A1, STIM1
